Paper: PMC9649432 (part 2 of 2)
Source: Rummagene, which extracts columns of genes from supplementary tables. Genes are given as human symbols even where the study used another organism, and not in the table's order.

Column: 41588_2022_1199_MOESM4_ESM.xlsx-Supplementary_Table_11_-_Olink-Unnamed_1
Caption: We identified **1**  Supplementary Tables 1–17
Genes (1184): ABHD14B, ABL1, ACAA1, ACAN, ACE2, ACP5, ACVRL1, ACY1, ADA, ADA2, ADAM15, ADAM22, ADAM23, ADAM8, ADAMTS13, ADAMTS15, ADAMTS8, ADGRB3, ADGRE2, ADGRE5, ADGRG1, ADGRG2, ADH4, ADM, AFP, AGER, AGR2, AGR3, AGRN, AGRP, AGXT, AHCY, AHSP, AIF1, AIFM1, AKR1B1, AKT1S1, AKT3, ALCAM, ALDH1A1, ALPP, AMBP, AMIGO2, AMN, AMY2A, AMY2B, ANG, ANGPT1, ANGPT2, ANGPTL1, ANGPTL2, ANGPTL3, ANGPTL4, ANGPTL7, ANPEP, ANXA11, ANXA3, ANXA4, AOC3, APBB1IP, APEX1, APLP1, APOM, APP, APRT, AREG, ARG1, ARHGAP1, ARSA, ARSB, ART3, ASAH2, ASGR1, ATG4A, ATOX1, ATP5IF1, ATXN10, AXL, AZU1, B4GALT1, B4GAT1, BACH1, BAG3, BAG6, BAIAP2, BANK1, BAX, BCAM, BCAN, BCL2L11, BCR, BGN, BIN2, BIRC2, BLMH, BMP4, BMP6, BOC, BPIFB1, BRK1, BSG, BST1, BST2, BTC, BTN2A1, BTN3A2, C19orf12, C1QA, C1QTNF1, C2, C4BPB, CA1, CA12, CA13, CA14, CA3, CA4, CA5A, CA6, CA9, CALB1, CALCA, CALCOCO1, CAMKK1, CANT1, CASP10, CASP2, CASP3, CASP8, CBLIF, CBLN4, CC2D1A, CCDC80, CCL11, CCL13, CCL14, CCL15, CCL16, CCL17, CCL18, CCL19, CCL2, CCL20, CCL21, CCL22, CCL23, CCL24, CCL25, CCL26, CCL27, CCL28, CCL3, CCL4, CCL5, CCL7, CCL8, CCN1, CCN2, CCN3, CCN4, CCN5, CD109, CD14, CD160, CD163, CD164, CD1C, CD200, CD200R1, CD207, CD209, CD22, CD244, CD27, CD274, CD276, CD28, CD2AP, CD300C, CD300E, CD300LF, CD300LG, CD302, CD34, CD38, CD4, CD40, CD40LG, CD46, CD48, CD5, CD55, CD58, CD59, CD6, CD63, CD69, CD74, CD79B, CD83, CD84, CD8A, CD93, CD99, CD99L2, CDC37, CDCP1, CDH1, CDH15, CDH17, CDH2, CDH3, CDH5, CDH6, CDHR1, CDHR2, CDHR5, CDKN1A, CDKN2D, CDON, CDSN, CEACAM1, CEACAM5, CEACAM8, CEBPB, CELA3A, CEP20, CEP43, CEP85, CERT1, CES1, CES2, CES3, CETN2, CFC1, CGREF1, CHAC2, CHGB, CHI3L1, CHIT1, CHL1, CHMP1A, CHRDL1, CHRDL2, CIAPIN1, CKAP4, CLC, CLEC10A, CLEC11A, CLEC14A, CLEC1A, CLEC1B, CLEC4A, CLEC4C, CLEC4D, CLEC4G, CLEC5A, CLEC6A, CLEC7A, CLIP2, CLMP, CLPP, CLPS, CLSTN2, CLUL1, CNDP1, CNPY4, CNST, CNTN1, CNTN2, CNTN3, CNTN4, CNTN5, CNTNAP2, COL18A1, COL1A1, COL4A1, COL6A3, COL9A1, COLEC12, COMP, COMT, CORO1A, COX5B, CPA1, CPA2, CPB1, CPE, CPM, CPVL, CPXM1, CR2, CRACR2A, CRADD, CREG1, CRELD2, CRH, CRHBP, CRIM1, CRIP2, CRIPTO, CRISP2, CRKL, CRLF1, CRNN, CRTAC1, CRTAM, CSF1, CSF3, CST3, CST6, CST7, CTF1, CTRB1, CTRC, CTSB, CTSC, CTSD, CTSF, CTSL, CTSO, CTSS, CTSV, CTSZ, CX3CL1, CXADR, CXCL1, CXCL10, CXCL11, CXCL12, CXCL13, CXCL14, CXCL16, CXCL17, CXCL3, CXCL5, CXCL6, CXCL8, CXCL9, DAB2, DAG1, DARS1, DBI, DBNL, DCBLD2, DCN, DCTN1, DCTPP1, DCXR, DDAH1, DDC, DDR1, DECR1, DFFA, DIABLO, DKK1, DKK3, DKK4, DKKL1, DLK1, DLL1, DNAJA2, DNAJB1, DNAJB8, DNER, DNMBP, DOK2, DPEP1, DPEP2, DPP10, DPP4, DPP6, DPP7, DPT, DPY30, DRAXIN, DRG2, DSC2, DSG2, DSG3, DSG4, DTX3, EBAG9, ECE1, EDA2R, EDIL3, EFEMP1, EFNA1, EFNA4, EGF, EGFL7, EGFR, EGLN1, EIF4B, EIF4G1, ENG, ENO1, ENO2, ENPP2, ENPP5, ENPP7, ENTPD2, ENTPD5, ENTPD6, EPCAM, EPHA1, EPHA2, EPHB4, EPHB6, EPO, EPS8L2, ERBB2, ERBB3, ERBB4, ERBIN, EREG, ERP44, ESAM, ESM1, F11R, F2R, F3, F7, F9, FABP2, FABP4, FABP5, FABP6, FABP9, FADD, FAM3B, FAM3C, FAP, FAS, FASLG, FBP1, FCAR, FCER2, FCGR2A, FCGR2B, FCGR3B, FCN2, FCRL1, FCRL2, FCRL3, FCRL5, FCRL6, FCRLB, FETUB, FGF19, FGF2, FGF21, FGF23, FGF5, FGFBP1, FGFR2, FGR, FHIT, FIS1, FKBP1B, FKBP4, FKBP5, FLI1, FLRT2, FLT1, FLT3, FLT3LG, FLT4, FOLR1, FOLR2, FOLR3, FOXO1, FOXO3, FRZB, FST, FSTL3, FUCA1, FURIN, FUS, FUT8, FXN, FXYD5, FYB1, GAL, GALNT10, GALNT2, GALNT3, GALNT7, GAS6, GCG, GCNT1, GDF2, GFAP, GFRA1, GFRA2, GFRA3, GGH, GGT1, GGT5, GHRL, GKN1, GLB1, GLOD4, GMPR, GNE, GNLY, GOLM2, GOPC, GP1BA, GP2, GP6, GPA33, GPC1, GPC5, GPNMB, GPR37, GRAP2, GRN, GRPEL1, GSTA1, GSTA3, GUCA2A, GUSB, GYS1, GZMA, GZMB, GZMH, HAO1, HARS1, HAVCR1, HAVCR2, HBEGF, HCLS1, HEXIM1, HGF, HGS, HMOX1, HMOX2, HNMT, HNRNPK, HPCAL1, HPGDS, HS3ST3B1, HS6ST1, HSD11B1, HSPB1, HSPB6, HSPG2, HTRA2, HYAL1, HYOU1, ICA1, ICAM1, ICAM2, ICAM3, ICAM4, ICAM5, IDI2, IDS, IDUA, IFNG, IFNGR1, IFNGR2, IFNL1, IFNLR1, IGF1R, IGF2R, IGFBP2, IGFBP3, IGFBP4, IGFBP6, IGFBP7, IGSF3, IGSF8, IKZF2, IL10, IL10RB, IL12B, IL12RB1, IL13RA1, IL15, IL15RA, IL16, IL17C, IL17D, IL17RB, IL18, IL18BP, IL18R1, IL18RAP, IL19, IL1R1, IL1R2, IL1RAP, IL1RN, IL22RA1, IL2RA, IL32, IL33R, IL36R, IL3RA, IL4R, IL5RA, IL6, IL6R, IL6ST, IL7, ILKAP, IMPA1, INHBC, INPP1, INPPL1, IPCEF1, IRAG2, IRAK1, IRAK4, ISLR2, ISM1, ITGA11, ITGA5, ITGA6, ITGAM, ITGAV, ITGB1, ITGB1BP2, ITGB2, ITGB5, ITGB6, ITGB7, ITIH3, ITM2A, JAM2, JCHAIN, KAZALD1, KDR, KEL, KIFBP, KIR2DL3, KIRREL2, KIT, KITLG, KLB, KLK1, KLK10, KLK11, KLK13, KLK14, KLK4, KLK6, KLK8, KLRB1, KLRD1, KRT18, KRT19, KRT5, KYAT1, KYNU, L1CAM, LACTB2, LAG3, LAIR1, LAIR2, LAMA4, LAMP2, LAMP3, LAT, LAT2, LAYN, LBR, LCN2, LDLR, LEFTY2, LEP, LEPR, LGALS3, LGALS4, LGALS8, LGALS9, LGMN, LIFR, LILRA2, LILRA5, LILRB1, LILRB2, LILRB4, LPL, LPO, LRIG1, LRP1, LRP11, LRPAP1, LRRC25, LRRN1, LTA, LTBP2, LTBP3, LTBR, LY6D, LY9, LY96, LYN, LYPD3, LYPD8, MAD1L1, MAGED1, MANF, MANSC1, MAP2K6, MAP3K5, MAP4K5, MARCO, MASP1, MATN2, MATN3, MAVS, MAX, MB, MCAM, MCFD2, MDGA1, MDK, MED18, MEGF10, MEGF9, MEPE, MERTK, MESD, MET, METAP1D, METAP2, MFAP5, MFGE8, MGLL, MGMT, MIA, MIF, MILR1, MITD1, MLN, MME, MMP1, MMP12, MMP3, MMP7, MMP8, MMP9, MOG, MPHOSPH8, MPI, MPIG6B, MPO, MSLN, MSMB, MSR1, MSRA, MSTN, MUC13, MUC16, MVK, MYOC, MZB1, MZT1, NAAA, NADK, NBL1, NBN, NCAM1, NCAM2, NCAN, NCF2, NCK2, NCR1, NCS1, NECTIN2, NECTIN4, NEFL, NELL1, NELL2, NFASC, NFATC1, NFATC3, NFKBIE, NID1, NID2, NME3, NMNAT1, NOMO1, NOS1, NOS3, NOTCH1, NOTCH3, NPDC1, NPM1, NPPC, NPTX1, NPTXR, NPY, NRCAM, NRP1, NRP2, NSFL1C, NT5C3A, NT5E, NTF3, NTF4, NTRK2, NTRK3, NUB1, NUCB2, NUDC, NUDT2, NUDT5, OBP2B, OGFR, OGN, OLR1, OMD, OMG, OPTC, OSCAR, OSM, OSMR, OXT, P4HB, PAG1, PAK4, PAM, PAMR1, PAPPA, PARK7, PCDH1, PCDH17, PCOLCE, PCSK9, PDCD1, PDCD1LG2, PDCD5, PDCD6, PDGFA, PDGFB, PDGFC, PDGFRA, PDLIM7, PEAR1, PEBP1, PECAM1, PFKFB2, PGF, PGLYRP1, PHOSPHO1, PI3, PIGR, PIK3AP1, PIK3IP1, PILRA, PILRB, PKLR, PLA2G10, PLA2G15, PLA2G1B, PLA2G2A, PLA2G4A, PLA2G7, PLAT, PLAU, PLAUR, PLIN3, PLPBP, PLTP, PLXDC1, PLXNA4, PLXNB2, PLXNB3, PM20D1, PMVK, PNLIPRP2, PODXL, PODXL2, PON2, PON3, PPCDC, PPIB, PPME1, PPP1R12A, PPP1R2, PPP1R9B, PPP3R1, PPY, PRCP, PRDX3, PRDX5, PRELP, PRKAR1A, PRKRA, PRL, PROC, PROK1, PRSS2, PRSS27, PRSS8, PRTFDC1, PRTG, PRTN3, PSG1, PSIP1, PSMG3, PSPN, PSRC1, PTGDS, PTN, PTPN1, PTPN6, PTPRF, PTPRM, PTPRS, PTS, PVALB, QDPR, QPCT, RAB6A, RABGAP1L, RAD23B, RARRES1, RARRES2, RBKS, RBP2, RBP5, REG1A, REG1B, REG3A, REG4, RELT, REN, RET, RETN, RGMA, RGMB, RILP, RNASE3, RNASET2, ROBO1, ROBO2, ROR1, RP2, RRM2, RRM2B, RSPO1, RSPO3, RTBDN, RTN4R, RUVBL1, RWDD1, S100A12, S100A16, S100A4, S100P, SAMD9L, SCAMP3, SCARA5, SCARB2, SCARF1, SCARF2, SCG2, SCG3, SCGB1A1, SCGB3A2, SCGN, SCLY, SCP2, SCRN1, SDC1, SDC4, SELE, SELP, SELPLG, SEMA3F, SEMA4C, SEMA4D, SEMA7A, SERPINA11, SERPINA12, SERPINB1, SERPINB6, SERPINB9, SERPINE1, SETMAR, SEZ6L, SEZ6L2, SF3B4, SFRP1, SFTPA2, SFTPD, SH2B3, SH2D1A, SHMT1, SIAE, SIGLEC1, SIGLEC10, SIGLEC6, SIGLEC7, SIGLEC9, SIRPB1, SIRT2, SIT1, SKAP1, SKAP2, SLAMF1, SLAMF7, SLAMF8, SLC16A1, SLC27A4, SLC39A14, SLC39A5, SLITRK2, SLITRK6, SMAD1, SMAD5, SMOC1, SMOC2, SMPD1, SMPDL3A, SNAP23, SNAP29, SNX9, SOD1, SOD2, SORCS2, SORD, SORT1, SOST, SPARC, SPARCL1, SPINK1, SPINK4, SPINK5, SPINT1, SPINT2, SPOCK1, SPON1, SPON2, SPP1, SPRY2, SRP14, SRPK2, SSC4D, SSC5D, ST3GAL1, ST6GAL1, STAMBP, STAT5B, STC1, STC2, STIP1, STK11, STK24, STK4, STX4, SUGT1, SULT1A1, SULT2A1, SUMF2, SUSD1, SUSD2, TACC3, TACSTD2, TAFA5, TARBP2, TBC1D23, TBC1D5, TBCB, TBCC, TBL1X, TCL1A, TCN2, TDRKH, TEK, TFF1, TFF2, TFF3, TFPI, TFPI2, TFRC, TGFA, TGFB1, TGFBI, TGFBR2, TGFBR3, THBD, THBS2, THBS4, THPO, THY1, TIA1, TIE1, TIMD4, TIMP1, TIMP3, TIMP4, TINAGL1, TJAP1, TMPRSS15, TMPRSS5, TMSB10, TNC, TNF, TNFRSF10A, TNFRSF10B, TNFRSF10C, TNFRSF11A, TNFRSF11B, TNFRSF12A, TNFRSF13B, TNFRSF13C, TNFRSF14, TNFRSF19, TNFRSF1A, TNFRSF1B, TNFRSF21, TNFRSF4, TNFRSF6B, TNFRSF8, TNFRSF9, TNFSF10, TNFSF11, TNFSF13, TNFSF13B, TNFSF14, TNR, TNXB, TPP1, TPSAB1, TRAF2, TREM2, TREML2, TRIAP1, TRIM21, TSHB, TSPAN1, TST, TXLNA, TXNDC15, TXNDC5, TXNRD1, TYMP, TYRO3, UBAC1, ULBP2, UMOD, USO1, USP8, UXS1, VASH1, VASN, VAT1, VCAM1, VCAN, VEGFA, VEGFC, VEGFD, VMO1, VNN2, VPS37A, VPS53, VSIG4, VSIR, VTA1, VWA1, VWC2, VWF, WARS1, WASF1, WFDC12, WFDC2, WFIKKN1, WFIKKN2, WIF1, WNT9A, WWP2, XCL1, XG, XPNPEP2, YES1, YTHDF3, ZBTB16

Column: 41588_2022_1199_MOESM4_ESM.xlsx-Supplementary_Table_12_-_Olink-Unnamed_1
Caption: We identified **1**  Supplementary Tables 1–17
Genes (1456): AARSD1, ABHD14B, ABL1, ACAA1, ACAN, ACE2, ACOX1, ACP5, ACP6, ACTA2, ACTN4, ACVRL1, ACY1, ADA, ADA2, ADAM15, ADAM22, ADAM23, ADAM8, ADAMTS13, ADAMTS15, ADAMTS16, ADAMTS8, ADCYAP1R1, ADGRB3, ADGRE2, ADGRE5, ADGRG1, ADGRG2, ADH4, ADM, AFP, AGER, AGR2, AGR3, AGRN, AGRP, AGXT, AHCY, AHSP, AIF1, AIFM1, AK1, AKR1B1, AKR1C4, AKT1S1, AKT3, ALCAM, ALDH1A1, ALDH3A1, ALPP, AMBN, AMBP, AMFR, AMIGO2, AMN, AMY2A, AMY2B, ANG, ANGPT1, ANGPT2, ANGPTL1, ANGPTL2, ANGPTL3, ANGPTL4, ANGPTL7, ANKRD54, ANPEP, ANXA10, ANXA11, ANXA3, ANXA4, ANXA5, AOC1, AOC3, APBB1IP, APEX1, APLP1, APOH, APOM, APP, APRT, AREG, ARG1, ARHGAP1, ARHGAP25, ARHGEF12, ARID4B, ARNT, ARSA, ARSB, ART3, ARTN, ASAH2, ASGR1, ATF2, ATG4A, ATOX1, ATP5IF1, ATP5PO, ATP6AP2, ATP6V1D, ATP6V1F, ATXN10, AXIN1, AXL, AZU1, B4GALT1, B4GAT1, BACH1, BAG3, BAG6, BAIAP2, BAMBI, BANK1, BAX, BCAM, BCAN, BCL2L11, BCR, BGN, BID, BIN2, BIRC2, BLMH, BLVRB, BMP4, BMP6, BOC, BPIFB1, BRK1, BSG, BST1, BST2, BTC, BTN2A1, BTN3A2, C19orf12, C1QA, C1QTNF1, C2, C2CD2L, C4BPB, CA1, CA11, CA12, CA13, CA14, CA2, CA3, CA4, CA5A, CA6, CA9, CALB1, CALB2, CALCA, CALCOCO1, CAMKK1, CANT1, CAPG, CARHSP1, CASP1, CASP10, CASP2, CASP3, CASP8, CBLIF, CBLN4, CC2D1A, CCDC80, CCL11, CCL13, CCL14, CCL15, CCL16, CCL17, CCL18, CCL19, CCL2, CCL20, CCL21, CCL22, CCL23, CCL24, CCL25, CCL26, CCL27, CCL28, CCL3, CCL4, CCL5, CCL7, CCL8, CCN1, CCN2, CCN3, CCN4, CCN5, CCS, CCT5, CD109, CD14, CD160, CD163, CD164, CD177, CD1C, CD200, CD200R1, CD207, CD209, CD22, CD244, CD27, CD274, CD276, CD28, CD2AP, CD300C, CD300E, CD300LF, CD300LG, CD302, CD33, CD34, CD38, CD4, CD40, CD40LG, CD46, CD48, CD5, CD55, CD58, CD59, CD6, CD63, CD69, CD70, CD74, CD79B, CD83, CD84, CD8A, CD93, CD99, CD99L2, CDC27, CDC37, CDCP1, CDH1, CDH15, CDH17, CDH2, CDH3, CDH5, CDH6, CDHR1, CDHR2, CDHR5, CDKN1A, CDKN2D, CDNF, CDON, CDSN, CEACAM1, CEACAM21, CEACAM3, CEACAM5, CEACAM8, CEBPB, CELA3A, CEP164, CEP20, CEP43, CEP85, CERT1, CES1, CES2, CES3, CETN2, CFC1, CGA, CGREF1, CHAC2, CHEK2, CHGB, CHI3L1, CHIT1, CHL1, CHMP1A, CHRDL1, CHRDL2, CIAPIN1, CKAP4, CKMT1A, CLC, CLEC10A, CLEC11A, CLEC14A, CLEC1A, CLEC1B, CLEC4A, CLEC4C, CLEC4D, CLEC4G, CLEC5A, CLEC6A, CLEC7A, CLIP2, CLMP, CLPP, CLPS, CLSPN, CLSTN1, CLSTN2, CLTA, CLUL1, CNDP1, CNPY2, CNPY4, CNST, CNTN1, CNTN2, CNTN3, CNTN4, CNTN5, CNTNAP2, COL18A1, COL1A1, COL4A1, COL6A3, COL9A1, COLEC12, COMP, COMT, COPE, CORO1A, COX5B, CPA1, CPA2, CPB1, CPE, CPM, CPPED1, CPVL, CPXM1, CR2, CRACR2A, CRADD, CREG1, CRELD2, CRH, CRHBP, CRHR1, CRIM1, CRIP2, CRIPTO, CRISP2, CRKL, CRLF1, CRNN, CRTAC1, CRTAM, CRX, CSF1, CSF2RA, CSF3, CST3, CST6, CST7, CSTB, CTF1, CTRB1, CTRC, CTSB, CTSC, CTSD, CTSF, CTSH, CTSL, CTSO, CTSS, CTSV, CTSZ, CX3CL1, CXADR, CXCL1, CXCL10, CXCL11, CXCL12, CXCL13, CXCL14, CXCL16, CXCL17, CXCL3, CXCL5, CXCL6, CXCL8, CXCL9, DAB2, DAG1, DAPP1, DARS1, DBI, DBNL, DCBLD2, DCN, DCTN1, DCTN2, DCTN6, DCTPP1, DCXR, DDAH1, DDC, DDR1, DECR1, DEFA1, DEFB4A, DFFA, DGKZ, DIABLO, DKK1, DKK3, DKK4, DKKL1, DLK1, DLL1, DNAJA2, DNAJB1, DNAJB8, DNER, DNMBP, DNPH1, DOK2, DPEP1, DPEP2, DPP10, DPP4, DPP6, DPP7, DPT, DPY30, DRAXIN, DRG2, DSC2, DSG2, DSG3, DSG4, DTX3, DUOX2, DUSP3, EBAG9, EBI3, ECE1, EDA2R, EDAR, EDIL3, EFEMP1, EFNA1, EFNA4, EGF, EGFL7, EGFR, EGLN1, EIF4B, EIF4EBP1, EIF4G1, EIF5A, ELOA, ENAH, ENG, ENO1, ENO2, ENPP2, ENPP5, ENPP7, ENTPD2, ENTPD5, ENTPD6, EPCAM, EPHA1, EPHA10, EPHA2, EPHB4, EPHB6, EPHX2, EPO, EPS8L2, ERBB2, ERBB3, ERBB4, ERBIN, EREG, ERP44, ESAM, ESM1, EZR, F11R, F2R, F3, F7, F9, FABP1, FABP2, FABP4, FABP5, FABP6, FABP9, FADD, FAM3B, FAM3C, FAP, FAS, FASLG, FBP1, FCAR, FCER2, FCGR2A, FCGR2B, FCGR3B, FCN2, FCRL1, FCRL2, FCRL3, FCRL5, FCRL6, FCRLB, FEN1, FES, FETUB, FGF19, FGF2, FGF21, FGF23, FGF5, FGFBP1, FGFR2, FGR, FHIT, FIS1, FKBP1B, FKBP4, FKBP5, FKBP7, FLI1, FLRT2, FLT1, FLT3, FLT3LG, FLT4, FMNL1, FMR1, FOLR1, FOLR2, FOLR3, FOSB, FOXO1, FOXO3, FRZB, FST, FSTL3, FUCA1, FURIN, FUS, FUT3, FUT8, FXN, FXYD5, FYB1, GAL, GALNT10, GALNT2, GALNT3, GALNT7, GAS6, GBP2, GBP4, GCG, GCNT1, GDF15, GDF2, GDNF, GFAP, GFER, GFOD2, GFRA1, GFRA2, GFRA3, GGA1, GGH, GGT1, GGT5, GH1, GH2, GHRL, GKN1, GLB1, GLO1, GLOD4, GLRX, GLT8D2, GMPR, GNE, GNLY, GOLM2, GOPC, GP1BA, GP2, GP6, GPA33, GPC1, GPC5, GPKOW, GPNMB, GPR37, GRAP2, GRK5, GRN, GRPEL1, GSAP, GSTA1, GSTA3, GSTP1, GUCA2A, GUSB, GYS1, GZMA, GZMB, GZMH, HAGH, HAO1, HARS1, HAVCR1, HAVCR2, HBEGF, HBQ1, HCLS1, HDGF, HEBP1, HEXIM1, HGF, HGS, HK2, HMBS, HMOX1, HMOX2, HNMT, HNRNPK, HPCAL1, HPGDS, HS3ST3B1, HS6ST1, HSD11B1, HSP90B1, HSPA1A, HSPB1, HSPB6, HSPG2, HTRA2, HYAL1, HYOU1, ICA1, ICAM1, ICAM2, ICAM3, ICAM4, ICAM5, ICOSLG, IDI2, IDS, IDUA, IFNG, IFNGR1, IFNGR2, IFNL1, IFNLR1, IGF1R, IGF2R, IGFBP1, IGFBP2, IGFBP3, IGFBP4, IGFBP6, IGFBP7, IGFBPL1, IGSF3, IGSF8, IKBKG, IKZF2, IL10, IL10RA, IL10RB, IL11, IL12A, IL12B, IL12RB1, IL13, IL13RA1, IL15, IL15RA, IL16, IL17A, IL17C, IL17D, IL17F, IL17RA, IL17RB, IL18, IL18BP, IL18R1, IL18RAP, IL19, IL1A, IL1B, IL1R1, IL1R2, IL1RAP, IL1RN, IL2, IL20, IL20RA, IL22RA1, IL24, IL2RA, IL2RB, IL32, IL33, IL33R, IL34, IL36R, IL3RA, IL4, IL4R, IL5, IL5RA, IL6, IL6R, IL6ST, IL7, IL7R, ILKAP, IMPA1, ING1, INHBC, INPP1, INPPL1, IPCEF1, IQGAP2, IRAG2, IRAK1, IRAK4, ISLR2, ISM1, ITGA11, ITGA5, ITGA6, ITGAM, ITGAV, ITGB1, ITGB1BP1, ITGB1BP2, ITGB2, ITGB5, ITGB6, ITGB7, ITIH3, ITM2A, IVD, JAM2, JCHAIN, JUN, KAZALD1, KCNIP4, KDR, KEL, KIFBP, KIR2DL3, KIR3DL1, KIRREL2, KIT, KITLG, KLB, KLK1, KLK10, KLK11, KLK12, KLK13, KLK14, KLK4, KLK6, KLK8, KLRB1, KLRD1, KRT14, KRT18, KRT19, KRT5, KYAT1, KYNU, L1CAM, LACTB2, LAG3, LAIR1, LAIR2, LAMA4, LAMP2, LAMP3, LAP3, LAT, LAT2, LAYN, LBP, LBR, LCN2, LDLR, LEFTY2, LEP, LEPR, LGALS1, LGALS3, LGALS4, LGALS7, LGALS8, LGALS9, LGMN, LHB, LHPP, LIF, LIFR, LILRA2, LILRA5, LILRB1, LILRB2, LILRB4, LILRB5, LPCAT2, LPL, LPO, LRIG1, LRP1, LRP11, LRPAP1, LRRC25, LRRN1, LSM1, LSP1, LTA, LTA4H, LTBP2, LTBP3, LTBR, LTO1, LXN, LY6D, LY75, LY9, LY96, LYAR, LYN, LYPD1, LYPD3, LYPD8, MAD1L1, MAEA, MAGED1, MANF, MANSC1, MAP2K6, MAP3K5, MAP4K5, MAPK9, MARCO, MASP1, MATN2, MATN3, MAVS, MAX, MB, MCAM, MCFD2, MDGA1, MDK, MED18, MEGF10, MEGF9, MEP1B, MEPE, MERTK, MESD, MET, METAP1, METAP1D, METAP2, MFAP3, MFAP5, MFGE8, MGLL, MGMT, MIA, MIF, MILR1, MITD1, MLN, MME, MMP1, MMP10, MMP12, MMP13, MMP3, MMP7, MMP8, MMP9, MNDA, MOG, MPHOSPH8, MPI, MPIG6B, MPO, MRPL46, MSLN, MSMB, MSR1, MSRA, MSTN, MTPN, MUC13, MUC16, MVK, MYO9B, MYOC, MZB1, MZT1, NAAA, NADK, NAMPT, NBL1, NBN, NCAM1, NCAM2, NCAN, NCF2, NCK2, NCLN, NCR1, NCS1, NDRG1, NDUFS6, NECTIN2, NECTIN4, NEFL, NELL1, NELL2, NFASC, NFATC1, NFATC3, NFKBIE, NGF, NID1, NID2, NINJ1, NME3, NMNAT1, NOMO1, NOS1, NOS3, NOTCH1, NOTCH3, NPDC1, NPM1, NPPB, NPPC, NPTN, NPTX1, NPTXR, NPY, NRCAM, NRP1, NRP2, NRTN, NSFL1C, NT5C3A, NT5E, NTF3, NTF4, NTRK2, NTRK3, NUB1, NUCB2, NUDC, NUDT2, NUDT5, NXPH1, OBP2B, ODAM, OGFR, OGN, OLR1, OMD, OMG, OPTC, OSCAR, OSM, OSMR, OXT, P4HB, PADI2, PADI4, PAEP, PAG1, PAK4, PAM, PAMR1, PAPPA, PARK7, PARP1, PBLD, PCDH1, PCDH17, PCOLCE, PCSK9, PDCD1, PDCD1LG2, PDCD5, PDCD6, PDGFA, PDGFB, PDGFC, PDGFRA, PDGFRB, PDLIM7, PDP1, PEAR1, PEBP1, PECAM1, PFDN2, PFKFB2, PGF, PGLYRP1, PHOSPHO1, PI3, PIGR, PIK3AP1, PIK3IP1, PILRA, PILRB, PKLR, PLA2G10, PLA2G15, PLA2G1B, PLA2G2A, PLA2G4A, PLA2G7, PLAT, PLAU, PLAUR, PLIN1, PLIN3, PLPBP, PLTP, PLXDC1, PLXNA4, PLXNB2, PLXNB3, PM20D1, PMVK, PNLIPRP2, PNPT1, PODXL, PODXL2, POLR2F, PON2, PON3, PPCDC, PPIB, PPM1A, PPME1, PPP1R12A, PPP1R2, PPP1R9B, PPP3R1, PPY, PQBP1, PRCP, PRDX1, PRDX3, PRDX5, PRDX6, PREB, PRELP, PRKAB1, PRKAR1A, PRKCQ, PRKRA, PRL, PROC, PROK1, PRSS2, PRSS27, PRSS8, PRTFDC1, PRTG, PRTN3, PSG1, PSIP1, PSMA1, PSMD9, PSME1, PSME2, PSMG3, PSPN, PSRC1, PTEN, PTGDS, PTH1R, PTK7, PTN, PTPN1, PTPN6, PTPRF, PTPRM, PTPRN2, PTPRS, PTS, PTX3, PVALB, PVR, PXN, QDPR, QPCT, RAB37, RAB6A, RAB6B, RABEPK, RABGAP1L, RAD23B, RANGAP1, RARRES1, RARRES2, RASA1, RASSF2, RBKS, RBP2, RBP5, RCOR1, REG1A, REG1B, REG3A, REG4, RELT, REN, RET, RETN, RGMA, RGMB, RGS8, RHOC, RIGI, RILP, RNASE3, RNASET2, RNF41, ROBO1, ROBO2, ROR1, RP2, RRM2, RRM2B, RSPO1, RSPO3, RTBDN, RTN4R, RUVBL1, RWDD1, S100A11, S100A12, S100A16, S100A4, S100P, SAMD9L, SCAMP3, SCARA5, SCARB1, SCARB2, SCARF1, SCARF2, SCG2, SCG3, SCGB1A1, SCGB3A2, SCGN, SCLY, SCP2, SCRN1, SDC1, SDC4, SELE, SELP, SELPLG, SEMA3F, SEMA4C, SEMA4D, SEMA7A, SEPTIN9, SERPINA11, SERPINA12, SERPINA9, SERPINB1, SERPINB5, SERPINB6, SERPINB8, SERPINB9, SERPINE1, SESTD1, SETMAR, SEZ6L, SEZ6L2, SF3B4, SFRP1, SFTPA1, SFTPA2, SFTPD, SH2B3, SH2D1A, SHMT1, SIAE, SIGLEC1, SIGLEC10, SIGLEC15, SIGLEC5, SIGLEC6, SIGLEC7, SIGLEC9, SIRPA, SIRPB1, SIRT2, SIRT5, SIT1, SKAP1, SKAP2, SLAMF1, SLAMF6, SLAMF7, SLAMF8, SLC16A1, SLC27A4, SLC39A14, SLC39A5, SLIT2, SLITRK2, SLITRK6, SMAD1, SMAD5, SMARCA2, SMOC1, SMOC2, SMPD1, SMPDL3A, SNAP23, SNAP29, SNCG, SNX9, SOD1, SOD2, SORCS2, SORD, SORT1, SOST, SPARC, SPARCL1, SPINK1, SPINK4, SPINK5, SPINK6, SPINT1, SPINT2, SPOCK1, SPON1, SPON2, SPP1, SPRY2, SRC, SRP14, SRPK2, SSB, SSC4D, SSC5D, ST3GAL1, ST6GAL1, STAMBP, STAT5B, STC1, STC2, STIP1, STK11, STK24, STK4, STX16, STX4, STX6, STX8, STXBP3, SUGT1, SULT1A1, SULT2A1, SUMF2, SUSD1, SUSD2, TACC3, TACSTD2, TAFA5, TANK, TARBP2, TBC1D17, TBC1D23, TBC1D5, TBCB, TBCC, TBL1X, TCL1A, TCL1B, TCN2, TDRKH, TEK, TFF1, TFF2, TFF3, TFPI, TFPI2, TFRC, TGFA, TGFB1, TGFBI, TGFBR2, TGFBR3, TGM2, THBD, THBS2, THBS4, THOP1, THPO, THY1, TIA1, TIE1, TIGAR, TIMD4, TIMP1, TIMP3, TIMP4, TINAGL1, TJAP1, TLR3, TMPRSS15, TMPRSS5, TMSB10, TNC, TNF, TNFAIP8, TNFRSF10A, TNFRSF10B, TNFRSF10C, TNFRSF11A, TNFRSF11B, TNFRSF12A, TNFRSF13B, TNFRSF13C, TNFRSF14, TNFRSF19, TNFRSF1A, TNFRSF1B, TNFRSF21, TNFRSF4, TNFRSF6B, TNFRSF8, TNFRSF9, TNFSF10, TNFSF11, TNFSF12, TNFSF13, TNFSF13B, TNFSF14, TNNI3, TNR, TNXB, TP53, TP53INP1, TPMT, TPP1, TPPP3, TPSAB1, TPT1, TRAF2, TREM2, TREML2, TRIAP1, TRIM21, TRIM5, TSHB, TSLP, TSPAN1, TST, TXLNA, TXNDC15, TXNDC5, TXNRD1, TYMP, TYRO3, UBAC1, ULBP2, UMOD, USO1, USP8, UXS1, VAMP5, VASH1, VASN, VAT1, VCAM1, VCAN, VEGFA, VEGFC, VEGFD, VIM, VMO1, VNN2, VPS37A, VPS53, VSIG4, VSIR, VSTM1, VSTM2L, VTA1, VTCN1, VWA1, VWC2, VWF, WARS1, WAS, WASF1, WASF3, WFDC12, WFDC2, WFIKKN1, WFIKKN2, WIF1, WNT9A, WWP2, XCL1, XG, XPNPEP2, XRCC4, YES1, YTHDF3, ZBTB16, ZBTB17

Column: 41588_2022_1199_MOESM4_ESM.xlsx-Supplementary_Table_14_-_Soma-Unnamed_1
Caption: We identified **1**  Supplementary Tables 1–17
Genes (22): C4A, CHGB, CLSTN2, CNDP1, CRH, CRLF1, DCUN1D1, DEFB4A, DLD, FAF2, FYN, GDF15, IGFALS, IGFBP7, INHBC, LRIG3, PIGR, PSD2, TMOD3, TPP1, VAPA, WFDC2

Column: 41588_2022_1199_MOESM4_ESM.xlsx-Supplementary_Table_14_-_Soma-Unnamed_4
Caption: We identified **1**  Supplementary Tables 1–17
Genes (34): BCHE, BMP1, CDH3, CHGB, CLSTN2, CNDP1, CRH, CRLF1, CRYZL1, CXCL8, DCUN1D1, DLD, FAF2, FGFBP3, FYN, GDF15, GHR, IGFALS, IGFBP2, IGFBP7, INHBC, LRIG3, NOTCH3, PC, PI3, PIGR, PSD2, RNPEP, SERPINA1, TMOD3, TPP1, UBC, VAPA, WFDC2

Column: 41588_2022_1199_MOESM4_ESM.xlsx-Supplementary_Table_14_-_Olink-Unnamed_2
Caption: We identified **1**  Supplementary Tables 1–17
Genes (116): ACTA2, ACVRL1, ADA2, ADAMTS13, ADGRE5, ADH4, AOC3, AREG, BCAM, C1QA, C4BPB, CA9, CCL21, CD22, CD74, CD93, CDH6, CDHR5, CEACAM1, CHI3L1, CKAP4, CLEC4G, CLSTN2, CNDP1, CNTN3, COL4A1, CRIM1, CTSB, CX3CL1, DPP10, EDA2R, EDAR, EFEMP1, EGFR, ENG, EPHA2, ESM1, F7, F9, FCN2, FETUB, FGF21, FGFR2, FSTL3, FURIN, GALNT7, GCNT1, GDF15, GDF2, GFAP, GGT5, GPC5, GSTA1, GSTA3, HBEGF, HSD11B1, ICAM1, IGFBP1, IGFBP2, IGFBP3, IGFBP7, IL15, IL17C, IL18BP, IL32, IL4R, INHBC, KDR, LAG3, LDLR, LIFR, LILRB4, LTBP2, LTBR, LY96, NFASC, NOTCH3, NPPB, NRP1, PAMR1, PBLD, PCDH17, PDGFRA, PGF, PLAU, PROC, PSPN, PTX3, RET, SCARB2, SCARF2, SDC1, SDC4, SEMA7A, SIGLEC10, SKAP1, SLAMF8, SPINT1, SPON1, SPON2, SSC4D, TCL1A, TFF2, THBS2, THPO, TIMP1, TMPRSS15, TNFRSF10B, TNFRSF1B, TNFRSF4, TNFRSF6B, TNFSF10, VAMP5, VCAM1, VTCN1, WFDC12

Column: 41588_2022_1199_MOESM4_ESM.xlsx-Supplementary_Table_15_-_Soma-Unnamed_4
Caption: We identified **1**  Supplementary Tables 1–17
Genes (127): ACAA1, ACAT1, ACY1, ADA2, ADAM22, ADAMTSL2, ADGRG1, AKR1C4, APOA2, ARFIP2, ARHGAP45, ART4, ASL, ATP5PF, C1QTNF1, C1orf56, C3, C7, CCL21, CCNA2, CD163, CD5, CD5L, CD80, CDCP1, CDYL2, CEMIP2, CHRDL2, CHST9, CLSTN2, COL6A2, COLEC11, CSF1R, CST7, CXCL8, CYB5A, DAO, DNASE1L2, EFNB3, ENPP7, ENTPD1, FAF2, FBP1, FCGR1A, FCN2, FSTL1, FSTL3, FYN, GALNT16, GDF15, GOLM1, GRN, GSN, GSTO1, H2BC21, HAO1, HEXIM1, HGF, HSPA9, HTRA1, IGFBP7, IGSF3, IL18R1, IL38, IL6ST, IRAG1, KITLG, KREMEN1, LILRB2, LRP4, LRRC32, LTA4H, LTB4R, MFGE8, MIA, MRC1, MSR1, NFASC, NGF, NNMT, NPW, NT5E, NTN4, OTC, PC, PCDHGA10, PEAR1, PEX14, PIGR, PLAUR, PLTP, PLXNB2, PLXND1, POMGNT2, POR, PPFIA1, RBP5, REN, RIDA, RNPEP, ROR2, SELE, SEMA3C, SEMA4D, SEMA5A, SEMA6B, SEMA7A, SIGLEC7, SLITRK3, STIM1, SULT2A1, SVEP1, THBS2, TIMP1, TMOD2, TMOD3, TMPRSS15, TNFRSF1B, TPP1, TREM2, TRIM3, UBC, UBL4A, UGT1A6, VAPA, WFDC2, WNK3

Column: 41588_2022_1199_MOESM4_ESM.xlsx-Supplementary_Table_15-_Olink-Unnamed_2
Caption: We identified **1**  Supplementary Tables 1–17
Genes (64): ACE2, ADA2, ADGRG1, ADM, APOM, BCAN, BST2, CD34, CDHR2, CEACAM1, CHI3L1, CLEC4A, CLSTN2, CNTN5, COL4A1, CRIM1, CXADR, EGFR, ENPP7, FGF21, FGFR2, GDF15, GDF2, GFRA3, GGT1, GHRL, GPC5, HGF, HPGDS, ICAM1, IDS, IGFBP3, IGFBP7, IGSF3, IL15, IL1RAP, IL4R, IL6, KDR, KITLG, KRT18, MET, MSR1, NFASC, NPPB, OPTC, PIGR, PLA2G15, PLA2G1B, PLXDC1, PROC, SDC4, SEMA7A, SLAMF8, SPON2, STC1, TFF2, THBS2, TIMP1, TMPRSS5, TNFSF12, UMOD, VAMP5, VCAM1

Column: 41588_2022_1199_MOESM4_ESM.xlsx-Supplementary_Table_16_-_Soma-Unnamed_4
Caption: We identified **1**  Supplementary Tables 1–17
Genes (117): ACAT1, ACY1, ADAMTSL2, ADH1A, ADH1B, ADH1C, ADH4, ADIPOQ, AFM, AGRN, AKR1C4, AKR1D1, AKR7A3, ALDH1A1, ALDH2, ALDOB, ALDOC, APOF, ARFIP2, ART3, ASGR1, ASL, BDH2, C1orf56, CA6, CCDC126, CD163, CD5, CDCP1, CES1, CHST9, CPM, CRH, CRP, CTSD, DAO, DCUN1D1, DEFB1, DLK2, DLL1, DNAJB9, DNER, EHMT2, ENO3, ENPP7, F9, FAH, FBP1, FJX1, FLT1, FNDC4, FOLH1, FTCD, GAA, GALE, GFRA1, GHR, GPD1, GSTA1, GUSB, HMGCS1, HMGCS2, HS6ST2, HSPA9, HTRA1, IGFBP1, IGFBP2, IGFBP5, IL18R1, IL1R1, IL1RN, INHBA, INHBC, IQCF1, KITLG, KLB, LEAP2, LEP, LMAN2, MATN3, MIA, MXRA8, NAB1, NCAM1, NCAN, NEU1, NFASC, NT5E, OAF, OMD, OTC, OXT, PCBD1, PIGR, POR, POSTN, PRCP, PSAT1, PTPRS, PTPRU, RBP5, RIDA, S100A4, SELPLG, SEMA3C, SERPINA1, SIGLEC12, SIGLEC7, SLC35G2, SLC6A14, SLITRK3, SULT2A1, THBS2, TINAGL1, TLL1, VOPP1, WNT5A

Column: 41588_2022_1199_MOESM4_ESM.xlsx-Supplementary_Table_16_-_Olink-Unnamed_2
Caption: We identified **1**  Supplementary Tables 1–17
Genes (136): ACE2, ACY1, ADAMTS8, ADGRG1, ADGRG2, ADH4, AGXT, ALDH3A1, AMBP, ANGPT2, APLP1, APOM, ASAH2, ASGR1, B4GAT1, BAIAP2, BST2, C19orf12, CCL20, CCL3, CCL7, CD163, CD302, CD34, CD4, CDH2, CDHR2, CDHR5, CEACAM1, CES1, CES2, CHI3L1, CLUL1, CNTN5, CPM, CREG1, CST7, CTSO, CTSZ, CX3CL1, CXADR, DCXR, DDAH1, DPY30, DSG2, DSG4, ERBB2, F9, FGF21, FGFBP1, FGFR2, FURIN, GALNT10, GFRA1, GFRA3, GGT1, GHRL, GLB1, GRPEL1, GSTA1, GUSB, GZMB, HAO1, HGF, ICAM1, IDUA, IFNLR1, IGFBP1, IGFBP2, IGSF3, IL17RB, IL1R2, IL1RAP, IL1RN, IL32, IL7R, ISLR2, ITGA11, ITGAV, ITGB1, KIT, KITLG, KRT18, KYNU, LAMP2, LEP, LILRA5, LPL, LRRN1, LTBP3, MARCO, MET, MME, MMP7, MSR1, NCAM2, NT5E, NTRK3, OXT, PLA2G15, PLA2G1B, PLAT, PODXL2, PON3, PRSS8, PTS, RARRES2, RBP5, REN, ROBO1, RRM2, SCLY, SELE, SELPLG, SEMA3F, SERPINE1, SIGLEC1, SIGLEC10, SIGLEC7, SIT1, SLC39A14, SORD, SPARCL1, SPON2, SSC4D, SSC5D, SULT2A1, TGFB1, TIMP1, TMPRSS5, TNFRSF10A, TNFRSF1A, TPP1, UMOD, VWA1, WFIKKN2
